Gene lists read by software from the paper's tables and supplementary files (Rummagene). Names were converted to human gene symbols, whatever the organism studied; row order is not kept.

Genes (37): TBX1, GFAP, HIC1, CUZD1, UBE4B, CACNA1A, OLFM4, EVPL, NFKBIE, ARTN, AGTPBP1, KMT2A, OPN1LW, HOXD11, UNC79, FGFR2, TIMP1, SGK1, EFNB1, POLH, DLX5, MC4R, LMNA, IL5, CNN1, CDKN1A, RO60, PTGES3, EBP, GPC3, TRPV4, SALL1, KCNC2, HOXD13, L3MBTL3, GDF6, MN1
Column: v1.xml-Table_1-Candidate_Gene

Paper: PMC3327758
